Paper: PMC12886524
Gene lists read by software from the paper's tables and supplementary files (Rummagene). Names were converted to human gene symbols, whatever the organism studied; row order is not kept.

Column: main.nxml-Table_1-mRNA
Genes (7): CD82 ENO1 KDM5B SOX18 TMBIM6 VEGFA YES1
